Paper: PMC9554690
Source: Rummagene, which extracts columns of genes from supplementary tables. Genes are given as human symbols even where the study used another organism, and not in the table's order.

Column: tlcr-11-09-1877.nxml--Unnamed_0
Caption: and various candidate markers of TMB as per (34). The results are presented in **Table 6**  Correlation between USO1 expression and markers of tumour mutational burdenRDNA damage response (DDR) pathwayATMATRCDK1CHEK1CHEK2TP53Combined signatureMismatch excision repair (MMR) related genesMLH1MSH2MSH3MSH6PCNA
Genes (11): ATM, ATR, CDK1, CHEK1, CHEK2, MLH1, MSH2, MSH3, MSH6, PCNA, TP53
